Paper: PMC12238755
Gene lists read by software from the paper's tables and supplementary files (Rummagene). Names were converted to human gene symbols, whatever the organism studied; row order is not kept.

Column: fnagi-17-1471154.nxml-TABLE_5-Biomarker; fnagi-17-1471154.nxml-TABLE_6-Biomarker
Genes (5): CD14, MPO, CD5L, AGER, CD40LG
